Paper: PMC4272610
Source: Rummagene, which extracts columns of genes from supplementary tables. Genes are given as human symbols even where the study used another organism, and not in the table's order.

Column: v1.xml-Table_1-Participant
Genes (19): RPS18 PSMD1 FAU RPS20 HTR1E RPS23 RPS27 RPS5 RPS28 RPS19 RPS13 RPS26 RPS17 RPS16 RPS29 RPS21 RPS24 RPS15 RPS25
